Paper: PMC11806022
Source: Rummagene, which extracts columns of genes from supplementary tables. Genes are given as human symbols even where the study used another organism, and not in the table's order.

Column: 42003_2025_7593_MOESM4_ESM.xls-Sheet1-Supplementary_Data_3_Target_sites_used_in_this_study
Genes (16): DNMT1, EMX1, RUNX1, CFTR, DYRK1A, PDCD1, GRIN2B, ANAPC15, CDKN2A, RAPSN, RNF2, IFTAP, PPP1R12C, KLF4, PCSK9, VEGFA
